Paper: PMC12234663
Gene lists read by software from the paper's tables and supplementary files (Rummagene). Names were converted to human gene symbols, whatever the organism studied; row order is not kept.

Column: 41598_2025_8248_MOESM2_ESM.xlsx-2_Bioplanet_2019-Unnamed_7
Genes (16): SLC7A2, CDH11, E2F3, PRKD1, FGF7, GSN, HMGCS2, PLXNC1, SCML2, CACNA1H, SDC4, NRG1, NCAM1, ETNK2, APOE, EDNRB

Column: 41598_2025_8248_MOESM2_ESM.xlsx-2_Bioplanet_2019-Unnamed_8
Genes (9): PCSK6, IGFBP3, NCAM1, E2F3, NRG1, APOE, SDC4, HMGCS2, NTN1

Column: 41598_2025_8248_MOESM2_ESM.xlsx-2_Bioplanet_2019-Unnamed_9
Genes (7): E2F3, APOE, FBLN1, CACNA1H, SLC7A1, NTN1, PRKD1
